Source: Rummagene, which extracts columns of genes from supplementary tables. Genes are given as human symbols even where the study used another organism, and not in the table's order.

Genes (146): MIDN, GLS, PNPLA8, RFX2, PALLD, TACSTD2, TUBB2A, RAB11FIP1, KIF18A, CLDND1, NFATC1, EFNA1, ARK2N, IL33R, IVNS1ABP, GLIPR1, NFATC2, LIF, SH3BP4, BMP2, FAS, SDC4, DYRK3, MAP2K3, EPHA2, UAP1, CHST10, NELL1, MLF1, NAB2, THBS1, LMNA, SDCBP, KDM6B, TENT5B, SRF, S100A2, CREB5, LDHAL6B, EHD4, TES, TNFRSF12A, RNF145, PCDHAC1, DGKD, NDEL1, KRT80, CLDN9, DCUN1D3, PHF13, TMEM217, KLF16, TEKT1, TSC22D2, MAPK6, MEDAG, ZNF174, NCEH1, BCL9, TP53BP2, ID1, TUFT1, CLDN1, MYADM, MAFF, PLCXD2, VCL, ITPKC, SOX7, CD55, WEE1, SLC2A1, THBD, CFLAR, DLC1, YWHAG, SERPINB8, GPRC5A, LONRF2, ITGA5, TIPARP, LY6K, MAK, FOSL1, LIG4, PXDC1, SLC19A2, SERPINE1, ZSWIM4, MAPKAPK2, PARD6B, MAP7D1, ANXA1, ARC, CDKN1A, ETS2, WDR1, SACK1G, TP53INP2, MAFK, B3GNT5, SGMS2, ERF, NAMPT, PIM1, GATA6, GPR3, ZYX, CAVIN1, TM4SF1, PRXL2C, ELOVL5, JOSD1, GBP1, EMP1, RNF182, TNFRSF1A, SFPQ, FHL2, IRF6, INHBA, AOPEP, UBAP1, YBX3, MSMO1, PLK3, LMOD1, KLF10, DCP1B, FAM222A, SPAG1, PPP2CA, FAM131A, HBEGF, SCHIP1, RAET1L, CLCF1, SPSB1, ZNF474, ADAMTS4, GADD45A, PHLDA1, LDLR, PPIL4, AWAT1, FERMT2
Column: oncotarget-08-111551-s004.xlsx-S6-Supplementary_Table_6_Targets_of_lncRNA_LA16c-380H5_2_in_normal_samples
Caption: normal samples. A total of 147 PCGs were positively or negatively correlated with LA16c-380H5.2 (**Supplementary Table 6**)

Paper: PMC5762342
